Paper: PMC10535964
Gene lists read by software from the paper's tables and supplementary files (Rummagene). Names were converted to human gene symbols, whatever the organism studied; row order is not kept.

Column: viruses-15-01832.nxml--Primer
Caption: receptor (ROR)γt, AXL, CD209, transforming growth factor (TGF)-β, FoxP3, IL-10, and Interferon-stimulated gene (ISG)15 (**Table 2**)  Primers sequence used for qPCRβ-actinGAPDHIFNγIFNλIL-13MMP9RORγtAXLCD209TGFβFoxP3IL-10ISG15
Genes (7): ISG15, IL10, CD209, GAPDH, IL13, MMP9, AXL
